Paper: PMC5884852
Source: Rummagene, which extracts columns of genes from supplementary tables. Genes are given as human symbols even where the study used another organism, and not in the table's order.

Column: 41598_2018_23139_MOESM1_ESM.xlsx-Table_S9_Targets-id_with_url
Caption: reads could be annotated in this way, using both databases (Fig. 1, Supplementary Table **S1**)  Supplementary tables S1-S11
Genes (758): PDGFD, ADRB2, WNT9A, SGCD, FXR1, CNN1, HMGCR, FGF2, ZFHX3, PDE1A, SMAD3, PITX1, BMAL2, EGFR, EPC1, ERBB4, CACYBP, XK, NUP155, ARPC1A, BEND2, FOXP2, SLC8A2, ITGA8, SOX6, KCNA4, NPNT, LRP4, MYBPC1, NEDD4L, KCNA1, PCBD2, ACVR1, TWIST1, ZFPM2, MAPK12, HOXD1, LMNA, SMAD5, SOX9, HAPLN1, NLE1, PLAGL1, SKP2, HES7, FOXL2, HAS2, TCAP, DAG1, PRKAR1A, SETX, CHRNA1, TIAM1, FNDC5, HOXA3, STC1, TRPC3, COL11A2, FRZB, MTOR, MBTD1, ENG, ETV5, SAV1, RAF1, RCSD1, TRPM4, CACNG8, MYH3, CDH11, SCN4B, LMOD2, KAT2A, CACNB4, SCN3B, RYR1, TERT, CTH, ADIPOQ, MYPN, PROX1, BMP2, PDE4D, PPARG, CACNB3, HEG1, NCAN, HOXC4, TPM1, GPI, GLI3, GYS1, HOXA7, PABPN1, MORF4L2, ITGB3, IGFBP3, SPEG, INPP5F, ATP1B3, COL12A1, AKAP6, DMRT2, KIT, TGFB1, COL1A2, KCNMA1, VAMP5, IL6ST, HNRNPU, YBX1, PDGFRA, KDM6B, RBPJ, ITPR2, BOC, TBX5, ATP2A2, REST, EXT1, FOXN2, CAMK2A, USP2, ANKH, COLQ, CAMTA2, UBQLN2, CCNT2, DSC2, FBXO40, HTR2A, KCNE4, TGFBR3, SLIT2, WNT5A, FBXO22, CD164, SH3PXD2B, KCNK3, KCND2, KCND3, PHKB, P2RX6, LDB3, EFNB2, ORAI2, SPAG9, ADORA2B, DOCK4, BTG2, KCNAB1, KCNE3, RAB33B, PAMR1, FBXO32, HOXD10, OXTR, ITGB1, GSTM2, ATP1A2, SOX8, ATP2B3, GLRA1, EOMES, DDX5, EIF2AK3, EDN1, SIK1, PPARGC1A, ZBTB16, FLVCR1, PBX1, BCL9L, VAX1, HCN4, IFNG, ERBB3, ACTC1, HOXD9, SBNO1, FGF20, CACNA2D3, TAFAZZIN, SRD5A1, WWTR1, NR4A3, GNAS, ZBTB18, FLNB, FMN1, HOMER1, ITGA7, TRPS1, KCNK1, KCNK12, ATP1B1, PRKAA2, MKKS, SIX4, GNAO1, CDH2, SCN9A, CHRM3, NFATC4, BMAL1, SCN2B, ITGA1, AEBP1, SOX11, PIK3CA, SIRT1, HOXA9, PTGS2, YBX3, UTRN, ZFAND5, RYR2, COL6A3, KLF10, DSG2, ATP1B2, SLC2A3, EGLN1, TACR1, SUFU, LMOD3, HOXB8, CTNNA3, TCOF1, HDAC4, CACNG4, NOTCH1, MAP3K5, MRTFB, LRRC10, ZFPM1, PITX2, DMPK, EN1, ACVR2A, HOXD4, CTNNB1, RBPMS2, VIM, EID2, ASF1A, WWOX, MYH11, CACNA2D1, SGCZ, TBK1, ABAT, HOXD13, MFN2, POMT2, SERP1, PTH1R, WNT4, PHOX2B, SORBS1, SCN7A, BMPR2, TNNT1, KCNE2, ATP7A, GSK3B, PTEN, SORL1, SDC1, NOL3, TPM3, ITPR1, ALX4, TBX2, LRP6, KCNIP3, PLCE1, TSC1, PFKM, SP3, HOXD8, CHRND, ABL1, EYA1, CSRP2, ARHGEF11, HTR7, CALM1, TRDN, MEF2C, IRAK4, FOS, HES5, STAC, ACE, RUNX2, KCNIP2, CHGA, KCNIP1, FAM111A, NEB, CAMK2B, SCN4A, SCN5A, GMPPB, LIF, MYH4, COL11A1, PAK1, FNTA, COL19A1, RYR3, TP63, CARF, TMOD2, NRG1, YIPF5, RPS6KB1, EYA2, ALDH1A2, DMD, RAP1GDS1, TGFB2, NPR3, TRPC1, BPNT2, ABCC9, FUZ, ATP2B1, HSF1, BMPR1B, ATP8A2, CASQ1, MTM1, MED28, PRKRA, MDFI, RBFOX1, ATP2B2, DLX6, PDCD4, NDRG2, MYO18B, PARVA, SLC8A1, TGM2, SHH, MEGF10, HHIP, APEX1, POPDC1, CREB1, CDKN1B, ALX3, OGN, ITPR3, IRAK1, COPS2, DLL1, SUMO1, SLC8A3, EPHA2, RXYLT1, TRPV1, DIPK2A, HLF, POU6F1, PRDM6, ANXA1, CHD7, ARID5B, SEMA6D, BIN1, KCNIP4, DDX17, RIPOR2, MYL6B, KCNJ6, KLF4, TARDBP, LPAR1, DOCK5, ADORA1, GUCY1A1, PDE4B, MYB, CAMK1, HOXA13, CFLAR, CTNNBIP1, ATP5F1A, BMPR1A, PAX3, CSRNP1, HIF1A, BNIP3, HDAC2, NMUR1, BDKRB2, DDR1, SSH1, ANKRD1, WDR1, UNC45B, SLC9A1, FGFR1, FGF11, PROX2, SRF, ACTN2, SMAD7, GNAQ, DSCAML1, IGF2, PRRX1, FGF14, ARG2, CDKN1C, GATA6, ASPH, KCNJ12, BNIP2, APOD, PDPK1, MAP2K4, EYS, NPRL3, HDAC9, ZBTB20, SIRT2, CAV2, SIRT5, PLAU, ALPL, PALLD, STAT3, ATP2B4, MEF2D, SMAD4, DCBLD2, EHD3, ADRA2A, TLL1, NOX4, HNRNPA1, CACNA2D4, CAPZA1, GDF11, GATA4, NOS1, HOXA11, MEOX2, IHH, BMP4, PTGER3, MYL7, SORBS2, SLC6A8, RGL2, NLN, FKBP1B, HIVEP3, FOXO4, COL25A1, NRP1, TTN, DRD1, ANK2, CDH13, PRICKLE1, FBN1, PTBP1, PLEC, ADAMTS4, TNFAIP3, VAPB, PDE5A, KLHL31, CHRNB1, RNF207, AHCYL1, KCNQ1, MYOF, JUP, MEF2A, STAT1, TBX3, CHRNB2, MSTN, ROCK2, CACNA1C, SLC25A4, BRD8, SCN2A, TCF21, IGF1, WDR48, CTNNA1, LEP, RGS2, RPS6KA2, RB1, KCNE1, RELA, DNASE1L1, PSEN1, ACADM, C9orf72, CERT1, ANKRD17, ANO5, LARGE1, ACVR2B, LONP1, SATB2, MTMR4, ACP2, PROK2, MAP2K6, NAMPT, RYK, KRAS, FKBP1A, PHEX, BCL9, WNT3A, MYLK2, MYLK, SETD3, ATP1A4, FOXC1, ALS2, AFF4, FGFR3, TSC22D3, FOXP1, PIK3C2A, ANK3, GNB1, SULF1, CNN2, HAPLN3, ACTA1, NEBL, MDM2, MEGF8, TP73, FKTN, MYH10, VIPR1, HBEGF, TUBA4A, DOCK7, TLL2, CACNA1G, CAVIN4, PXN, STIM1, UTS2, TRPM7, CALM2, APAF1, HOXB3, VCAN, VCL, CMKLR1, SCN1A, HOPX, OSR2, MYF5, SERPINE1, CFL2, TRIM32, MTPN, JAG2, MAFF, AKAP13, KLF5, GAMT, SETD4, NKX3-2, RORA, NR1D2, SQSTM1, LUC7L, SEMA4C, HMOX1, KCNK5, LTB4R, TPM2, JUN, EZH2, FOXK1, ADRA1D, SPART, SLC35D1, CORO1B, HEY1, TCF12, CITED2, SOX4, IFRD1, SGCB, PTCD2, TMOD1, ADCYAP1, ARPC5, SCN3A, B3GALNT2, TPM4, MYH9, SORBS3, HEYL, JPH1, BMP3, PKD2L1, CHRD, HAND2, CDON, GPCPD1, PRKG1, CAV1, VDR, KCNK10, CTTN, CHRM1, GLMN, FGF9, HOXC9, BCL2, MAML1, NF1, EGR3, NFKB1, ISL1, KDM4A, JPH2, COL4A1, IMMT, CALCRL, CHMP2B, EP300, RCAN1, IL12B, SOX17, PIAS1, SCN10A, MYOCD, CAMK2D, TLN1, ARID1A, CHD2, DNER, PAX5, KIF21A, CHRM2, HEY2, GEM, NAA35, ITGA2, SUPT6H, SNTB1, MNAT1, CXADR, IL6R, GJA1, HOXC6, CALD1, PDLIM3, CXCR2, CACNB1, TRAPPC2, PHKA1, FZD7, KCNK9, FHL2, ETV1, MATN3, COL1A1, KLHL40, PAX7, CAMK2G, FGFR2, EDNRA, GJC1, ACTA2, SIX1, YWHAE, DCTN1, IGFBP5, ACYP2, CACNB2, SIGMAR1, MKX, PPP1R12B, HSP90AA1, CAV3, HIPK1, TRAF6, KCNJ2, HOXA10, DTNA, RARB, FLNC, ATXN2, NEFH, NR2F2, TENM4, ANKRD11, MAPK14, ARRB1, SRSF1, TBX4, HOXA5, KCNA5, TMOD3, ILK, EREG, PDLIM5, TGFBR1, ZBTB42, ADM, GREM1, KCNK2, PAPSS2, BMP1, TBXT, PPP3CA, QKI, PDGFA, HLX, KALRN, SSPN, LMOD1, SCN8A, RPS6KA3, CAPZA2, ATP2A3, KCNJ14, TRIM55, ZNF689, TCF7L2, PLXNA1, CCN2, FGF10, SLMAP, SGPL1, FGF12, HIPK2, CNTFR, HOXB5, LEF1, ARK2C, ZEB1, USP19, SMAD1, SKI, JARID2

Column: 41598_2018_23139_MOESM1_ESM.xlsx-Table_S9_Targets-name
Caption: reads could be annotated in this way, using both databases (Fig. 1, Supplementary Table **S1**)  Supplementary tables S1-S11
Genes (757): EDN1, MAML1, SIK1, KCNK2, RBPMS2, PPARGC1A, HLF, MYB, SAV1, LRP6, TBK1, OGN, HOXA10, CACNG4, ORAI2, MED28, FBXO32, PROX2, RUNX2, FUZ, MTM1, CDH11, HOXC6, MYLK2, ANKRD17, GJC1, MEGF10, ERBB3, ARHGEF11, LMOD2, BCL9L, WNT9A, MAP2K6, LEP, RGL2, PTEN, HEYL, KCNK5, ALX3, RORA, FNTA, PHEX, ADIPOQ, GATA4, FZD7, NPR3, PAX7, HMGCR, RBPJ, ETV1, BNIP3, ARID1A, WDR48, CHRNB1, ADRB2, SUFU, MYL6B, CACNB1, PABPN1, RIPOR2, PLXNA1, SHH, PDE5A, MEF2C, MBTD1, TTN, TMOD3, KCNE1, SOX8, PXN, TPM1, NR2F2, SIGMAR1, CHRM2, KCNIP4, MSTN, ANXA1, SCN4B, TCOF1, HHIP, SCN2A, SULF1, OSR2, HIPK2, PAK1, CMKLR1, CDKN1C, ARG2, HNRNPU, MEF2D, KCNK3, PDGFA, ITGA8, BIN1, PLAGL1, NCAN, SQSTM1, EYS, ATP1B3, FOXP1, SLC6A8, CORO1B, GYS1, FMN1, PSEN1, HOXD8, PKD2L1, APEX1, CAMK1, SLMAP, HAPLN3, MYH9, WNT5A, DSC2, CTTN, DNASE1L1, KCNIP1, NOS1, ZEB1, BMP3, XK, WNT4, ALDH1A2, SLC8A1, RARB, GNAS, ADAMTS4, HOXB5, CACNA1C, PRKAA2, SRF, EN1, BCL9, SEMA4C, SGPL1, EGR3, BMPR1B, ASPH, EYA2, FHL2, TARDBP, ADCYAP1, PPARG, UTRN, BMAL1, WWTR1, ALPL, ATP2A3, CAMK2B, ATP2A2, MAP2K4, PIK3CA, SMAD4, YIPF5, ATP1B2, CASQ1, CACNB2, BOC, LDB3, PLAU, EDNRA, PLEC, TGFBR3, TLL1, COL4A1, RAP1GDS1, MYOCD, MYO18B, ABAT, EOMES, LIF, GLRA1, NEDD4L, ERBB4, ADM, SORBS2, TENM4, KCNQ1, UTS2, BPNT2, TP73, CAPZA1, RAF1, FNDC5, C9orf72, P2RX6, EGFR, SLIT2, LMOD1, IHH, RYR2, CACNB4, PRDM6, PHOX2B, MEGF8, SKP2, EGLN1, EXT1, PTCD2, ANKH, TACR1, TRDN, GAMT, DLL1, TGFBR1, TRPM7, HOXA9, ACTN2, HDAC2, PAPSS2, KLHL40, KCNAB1, FOS, GNAO1, IMMT, FGF20, SMAD5, QKI, B3GALNT2, HOXA13, LTB4R, DSCAML1, NEB, KDM4A, NF1, HOMER1, ACVR2A, PALLD, NEBL, FOXN2, HOXA7, CALCRL, ACVR1, APAF1, SORBS1, CD164, PPP1R12B, SNTB1, ISL1, TPM3, FXR1, EPC1, RYK, ADORA2B, ZFPM1, TMOD2, MORF4L2, MYH4, FLNB, AKAP6, ITPR3, COL11A1, ATXN2, FKBP1A, KCNJ12, KCNJ6, ATP2B3, TBX3, ANKRD11, MYH11, BMP4, CDH13, NAA35, YBX1, CACNA2D1, STAT1, FBXO22, CAMTA2, SLC9A1, RAB33B, DTNA, FGF9, SERPINE1, CTNNA1, FOXP2, DCTN1, TBX2, GPI, NFKB1, HEG1, PFKM, FGFR2, NEFH, LMNA, COPS2, ZFHX3, HSP90AA1, EP300, INPP5F, COL1A1, SIX1, TRAF6, ZBTB20, ACE, SLC25A4, ATP2B4, CDON, SP3, CERT1, USP2, CSRP2, CAMK2G, LARGE1, MKX, SLC35D1, MFN2, STIM1, ITGA2, CHRND, CDH2, NKX3-2, TRIM32, KIT, KCNE3, KCNJ14, AEBP1, SIRT2, SCN4A, ARPC5, HOXA11, NOL3, HIPK1, SLC8A3, PAX5, RB1, JAG2, POMT2, IRAK4, CAVIN4, TBX4, SOX11, CAMK2A, EID2, ILK, HSF1, KCNE4, EYA1, FAM111A, USP19, LONP1, PARVA, HOXC4, SPAG9, ITGB1, TP63, COLQ, HES7, SUMO1, LUC7L, PDE1A, KCNJ2, SORL1, MKKS, SETD4, ZBTB42, PAMR1, VIM, NMUR1, PROK2, SLC2A3, PTGS2, KCND3, ARK2C, SRD5A1, SOX9, MYPN, MYBPC1, HTR2A, TLL2, CTNNB1, CITED2, EFNB2, TCAP, ANK2, IGFBP3, FGF11, DDX17, IL12B, MATN3, ATP2B2, HOXB3, TCF21, KDM6B, ARID5B, CHRNA1, ANO5, SRSF1, SCN2B, AKAP13, FGF12, ACVR2B, KCNIP2, ZFPM2, FBXO40, PRICKLE1, COL12A1, CALD1, MDFI, MTMR4, TRAPPC2, HMOX1, CXCR2, CHRD, TPM2, KLHL31, BMPR1A, MAFF, GEM, ABL1, PLCE1, GNAQ, DAG1, NPNT, FOXO4, CTH, NAMPT, MEF2A, HOXB8, COL25A1, CFL2, SERP1, SETD3, HOXA3, ETV5, UBQLN2, TLN1, SIX4, MYH10, KLF4, CARF, SPART, TGM2, SCN10A, CACNA2D3, MTPN, TRPV1, CSRNP1, CHD7, CDKN1B, NOTCH1, POU6F1, HOXD13, SLC8A2, AFF4, SOX4, SIRT5, KCND2, MYH3, DRD1, SKI, KLF5, TSC1, DNER, PRKG1, GMPPB, ROCK2, FRZB, IGF1, ATP8A2, GLMN, HIVEP3, KCNMA1, FLNC, WWOX, NUP155, JUN, IL6R, BCL2, SOX6, FOXK1, CACNB3, TNNT1, TBX5, NLE1, RCAN1, SORBS3, TNFAIP3, KCNA1, KCNA4, ARRB1, TPM4, ITGA1, CCN2, CNTFR, ITGB3, RPS6KB1, ALX4, VAX1, DOCK7, NR4A3, TMOD1, ITPR2, MEOX2, PAX3, RXYLT1, CHMP2B, OXTR, WDR1, GPCPD1, SSPN, IGF2, CAV3, ARPC1A, RELA, KALRN, TRPC3, COL6A3, PDE4B, CCNT2, PCBD2, STC1, DLX6, POPDC1, NRP1, SCN3B, MYF5, ACTA1, APOD, HAS2, SBNO1, PROX1, RYR1, MDM2, EHD3, VAMP5, LMOD3, ADRA2A, DIPK2A, CHRNB2, GSTM2, GSK3B, RBFOX1, CALM1, STAT3, MNAT1, HOPX, LRP4, PRKAR1A, CACNA1G, NLN, RPS6KA3, PIAS1, ADORA1, TBXT, ACTA2, CHGA, SDC1, PRKRA, KIF21A, PBX1, KCNK1, COL19A1, TCF7L2, HOXA5, CACNG8, FGF10, MAPK14, MAPK12, CXADR, CHRM1, AHCYL1, VIPR1, ATP1B1, KCNA5, ASF1A, PITX1, HDAC4, SMAD1, FKTN, IRAK1, ZBTB18, PTH1R, HEY1, DDX5, MRTFB, GLI3, PHKA1, DMRT2, YWHAE, NRG1, TRIM55, TERT, SCN8A, JARID2, ADRA1D, CAPZA2, HEY2, EZH2, HAND2, HES5, RGS2, BTG2, SOX17, TGFB1, SEMA6D, CREB1, FGF14, DOCK5, MAP3K5, ACADM, ATP2B1, CTNNA3, PDLIM3, FKBP1B, RYR3, CAV1, NFATC4, REST, ZFAND5, CAV2, RPS6KA2, SETX, SSH1, KCNE2, HCN4, HOXD1, VDR, CACNA2D4, DSG2, TRPS1, ATP5F1A, ZBTB16, WNT3A, LEF1, NOX4, SPEG, KLF10, KCNIP3, ALS2, DDR1, ANK3, TRPC1, CHD2, PITX2, HTR7, FOXL2, ITGA7, SCN1A, GNB1, FGFR3, COL11A2, ENG, PDGFD, TUBA4A, RCSD1, MYL7, CFLAR, CTNNBIP1, GREM1, GUCY1A1, LRRC10, HBEGF, BEND2, GATA6, GDF11, EREG, HDAC9, TGFB2, NPRL3, VAPB, TCF12, HAPLN1, JPH1, NR1D2, CACYBP, ACTC1, SIRT1, DCBLD2, FOXC1, VCAN, PTGER3, KAT2A, HOXD4, ANKRD1, HIF1A, SCN5A, IFNG, BMP1, MYOF, HOXC9, DOCK4, SGCB, BRD8, PDE4D, IL6ST, DMPK, FLVCR1, SUPT6H, CNN1, BNIP2, CHRM3, HOXD10, BMPR2, CNN2, ATP1A2, SCN9A, CALM2, KCNK10, SH3PXD2B, FGFR1, KCNK9, PTBP1, ABCC9, PRRX1, PIK3C2A, SMAD3, LPAR1, PDLIM5, TSC22D3, SCN7A, FGF2, EPHA2, PHKB, ACYP2, KRAS, PDGFRA, MYLK, DMD, TWIST1, SGCD, GJA1, ATP7A, PDPK1, VCL, KCNK12, EIF2AK3, TIAM1, RNF207, STAC, ATP1A4, IFRD1, JPH2, BMAL2, PDCD4, MTOR, SGCZ, TRPM4, COL1A2, SATB2, HOXD9, JUP, ACP2, YBX3, NDRG2, ZNF689, UNC45B, IGFBP5, HLX, CAMK2D, BDKRB2, SCN3A, PPP3CA, SMAD7, FBN1, ITPR1, HNRNPA1, BMP2
